Source: Rummagene, which extracts columns of genes from supplementary tables. Genes are given as human symbols even where the study used another organism, and not in the table's order.

Genes (14): ACTB, CDA, DCK, DHODH, NT5C3A, RRM1, RRM2, RRM2B, SLC28A1, SLC28A3, SLC29A1, SLC29A2, UCK1, UCK2
Column: ijms-26-05083.nxml-Table_2-Gene

Paper: PMC12154022
